Paper: PMC9589062
Source: Rummagene, which extracts columns of genes from supplementary tables. Genes are given as human symbols even where the study used another organism, and not in the table's order.

Column: Table1.XLSX-Sheet1-CDK11A
Caption: Click here for additional data file
Genes (25): CDK1 CDK10 CDK11B CDK12 CDK13 CDK14 CDK15 CDK16 CDK17 CDK18 CDK19 CDK2 CDK20 CDK3 CDK4 CDK5 CDK6 CDK7 CDK8 CDK9 CDKL1 CDKL2 CDKL3 CDKL4 CDKL5
